Paper: PMC8693250
Gene lists read by software from the paper's tables and supplementary files (Rummagene). Names were converted to human gene symbols, whatever the organism studied; row order is not kept.

Column: v1.xml-Table_2-Genomic_Alteration
Genes (10): BCOR CDK4 CDKN2A CDKN2B GLI1 MDM2 MYOD1 NF1 NRAS TP53
